Paper: PMC12141607
Source: Rummagene, which extracts columns of genes from supplementary tables. Genes are given as human symbols even where the study used another organism, and not in the table's order.

Column: 42003_2025_8283_MOESM1_ESM.pdf-0-Unnamed_0
Genes (7): CLEC4F, CD80, CD19, CD68, IL6, CD74, MRC1
